Paper: PMC4701974
Gene lists read by software from the paper's tables and supplementary files (Rummagene). Names were converted to human gene symbols, whatever the organism studied; row order is not kept.

Column: supp_30.1.117_SuppTable1.xls-all-ms_gene_name
Caption: Supplemental Material
Genes (185): AAR2, AARS2, ABCA4, ABCG8, ABI2, AFF1, AHNAK, AJUBA, AKAP12, ALDH18A1, AREL1, ASB1, ATP1A1, BRD4, C2orf69, CADPS, CALD1, CAMSAP2, CAMSAP3, CANX, CCAR2, CCDC6, CCNT1, CCT3, CDC5L, CDH13, CDK9, CENPE, CEP170B, CEP250, CFAP97, CGREF1, CKB, CLASP1, CNOT12, COQ9, CRTC2, CWC27, DCBLD2, DCP1A, DENND4C, DMD, DNAH14, DNAH5, DNMBP, DPH2, DPM1, EDC4, EEF2K, EIF4ENIF1, EIF4G1, EIF4G2, ERF, FARSB, FEZF2, FLG, FLT1, FOXK1, FOXK2, GATA4, GLS2, GPC5, GPSM2, GRM1, GSS, GTF2F1, GULP1, H2BC12, HAUS6, HIVEP2, HNRNPD, HNRNPUL1, HSP90AB1, IK, INTS1, IRF2BP1, IRS1, ITIH3, ITPRID2, ITSN2, IWS1, KHDRBS1, KIF5B, KIFC3, KRT18, KRT8, LARP1, LIAS, LIG1, LIMA1, LMAN1, LMNA, LOXHD1, LY6H, MAP7, MCMBP, MEPCE, MKRN2, MLF2, MYH9, NFATC1, NMS, NOB1, NPM1, ONECUT1, OR10AG1, OS9, OSBPL8, PALLD, PCBP2, PDLIM5, PDXDC1, PHLDB1, PIKFYVE, PKDREJ, PKM, PNPLA6, POLR3D, PPIL2, PPP1CB, PPP1CC, PPP1R13L, PPP1R35, PPP4R2, PRMT5, PROCR, PRRC2A, PUM1, PXN, PYCR1, RANBP9, RAVER1, RBMX, RCC2, RFPL2, RPL18, RPL9, RPS11, RPS17, RPS20, RXFP1, SACS, SEC16A, SEC61B, SF1, SF3B1, SH3GL1, SHC2, SHMT2, SLC4A8, SMG7, SPEG, SRRM2, STMN1, SUPT5H, TAOK3, TBX3, TCF3, TCOF1, THG1L, TJP1, TMPRSS2, TMPRSS9, TRAFD1, TRIM28, TRIP12, TSHZ1, TTN, TUBB, TUBB2A, UBAP1, UBR3, UNC13B, USH1G, UTP20, VPS13A, VSTM2L, XKR5, XRN2, YAP1, ZBTB7B, ZNF114, ZNF318, ZNF648, ZNF763

Column: supp_30.1.117_SuppTable1.xls-all_except_CDK9-CycT1_only_ST_P-Gene_Name
Caption: Supplemental Material
Genes (103): ABI2, AFF1, AJUBA, BRD4, CALD1, CAMSAP2, CAMSAP3, CANX, CCAR2, CCDC6, CDC5L, CFAP97, CLASP1, CNOT12, COQ9, CRTC2, DCBLD2, DCP1A, DNMBP, DPH2, DPM1, EDC4, EEF2K, EIF4ENIF1, EIF4G1, ERF, FOXK1, FOXK2, GULP1, HAUS6, HIVEP2, HNRNPD, HNRNPUL1, IK, IRF2BP1, IRS1, ITPRID2, ITSN2, IWS1, KHDRBS1, KIF5B, LARP1, LIMA1, LMAN1, LMNA, MAP7, MCMBP, MEPCE, MLF2, NFATC1, NOB1, NPM1, ONECUT1, OS9, OSBPL8, PALLD, PDLIM5, PDXDC1, PHLDB1, PIKFYVE, POLR3D, PPP1CB, PPP1CC, PPP1R13L, PPP1R35, PPP4R2, PRRC2A, PUM1, PXN, PYCR1, RANBP9, RAVER1, RBMX, RPL18, RPS11, RPS17, RPS20, SEC16A, SEC61B, SF1, SF3B1, SH3GL1, SMG7, SPEG, SRRM2, STMN1, SUPT5H, TCF3, TCOF1, TJP1, TRAFD1, TRIM28, TRIP12, TUBB2A, UBAP1, USH1G, XKR5, XRN2, YAP1, ZBTB7B, ZNF318, ZNF648, ZNF763

Column: supp_30.1.117_SuppTable1.xls-all_except_CDK9-CycT1_not_ST_P-Gene_Name
Caption: Supplemental Material
Genes (100): AAR2, AARS2, ABCA4, ABCG8, ABI2, AHNAK, AKAP12, ALDH18A1, AREL1, ASB1, ATP1A1, C2orf69, CADPS, CCT3, CDH13, CENPE, CEP170B, CEP250, CGREF1, CKB, CLASP1, COQ9, CWC27, DENND4C, DMD, DNAH14, DNAH5, DNMBP, DPH2, EIF4G2, FARSB, FEZF2, FLG, FLT1, FOXK2, GATA4, GLS2, GPC5, GPSM2, GRM1, GSS, GTF2F1, H2BC12, HAUS6, HSP90AB1, INTS1, ITIH3, ITSN2, KHDRBS1, KIFC3, KRT18, KRT8, LIAS, LIG1, LIMA1, LMNA, LOXHD1, LY6H, MKRN2, MYH9, NMS, ONECUT1, OR10AG1, PCBP2, PDLIM5, PKDREJ, PKM, PNPLA6, PPIL2, PRMT5, PROCR, PXN, RCC2, RFPL2, RPL9, RXFP1, SACS, SH3GL1, SHC2, SHMT2, SLC4A8, SUPT5H, TAOK3, TBX3, THG1L, TMPRSS2, TMPRSS9, TRIP12, TSHZ1, TTN, TUBB, TUBB2A, UBR3, UNC13B, UTP20, VPS13A, VSTM2L, ZBTB7B, ZNF114, ZNF318
